Paper: PMC9084533
Source: Rummagene, which extracts columns of genes from supplementary tables. Genes are given as human symbols even where the study used another organism, and not in the table's order.

Column: pbio.3001619.s011.xlsx-Fig_3B-Unnamed_0
Caption: **S1 Data**  Contains underlying data for Figs 1A, 1F, 1G, 1I, 1J, 2D, 2E, 2G, 2H, 2J, 2K, 2M, 2N, 3A, 3B, 3C, 3D, 3F, 4A, 4B, 4C, 4D, 4E, 5I, 6A, 6B, 6D, 6F, 7B, 7D, and 7F and S1A, S1B, S3A, S3C, S3D, S4B, S4D, S4F, S4G, S5A, S5B, S6B, S6D, S8A, S8B, S8D, S8E, and S8I Figs.(XLSX)  Click here for additional data file
Genes (6): BIRC5 TWIST2 TCF7L2 MYC MYCN CCND3
